Paper: PMC4010518
Source: Rummagene, which extracts columns of genes from supplementary tables. Genes are given as human symbols even where the study used another organism, and not in the table's order.

Column: pone.0096570.s001.xlsx-Ark1-KnownGene1
Caption: raw sequencing data obtained from the Genomics Core Facility, 874 fusion transcripts were found (**Table S1**)  Identified fusion genes using FusionMap on the raw sequencing data.(XLSX)  Click here for additional data file
Genes (677): AAAS, ACTG1, ACTN4, ADAM10, ADAR, ADAT2, ADISSP, ADK, AFF1, AGO1, AGO4, AGPS, AHNAK, AIG1, AK2, AKIRIN1, AKR7L, ALG6, ALKBH5, ALPK3, ANKLE2, ANKRD40, APAF1, APP, AQR, ARHGAP1, ARHGAP17, ARHGAP27, ARHGAP30, ARHGAP45, ARHGDIB, ARID2, ARID3A, ARID4B, ARK2N, ARPC2, ARPC4, ATAD3A, ATF6, ATP11A, ATP1A1, ATP2B1, ATP5ME, ATP5MJ, ATP5PB, ATXN1L, AZU1, B2M, BACE1, BAHCC1, BCLAF1, BLOC1S2, BLOC1S6, BOD1L1, BRCA1, BSG, BTAF1, C2CD5, C5AR2, C6orf89, CACTIN, CALCOCO1, CALM1, CALR, CAPRIN1, CAPZA1, CARS1, CBX5, CCDC124, CCDC142, CCDC6, CCND2, CD38, CD44, CD63, CD70, CD93, CDC42, CDC42SE1, CDC73, CDV3, CELF1, CEP170, CEP295, CFL1, CFLAR, CHCHD2, CHD2, CHD4, CHMP4B, CHN1, CHST11, CIITA, CKAP2, CKAP4, CKAP5, CLCN7, CLEC11A, CLK2, CLSTN1, CNTNAP3, COA7, COLGALT1, COLQ, COMMD4, COMMD9, COPS5, COPS7A, COQ8A, COX4I1, COX5A, CPSF3, CPSF6, CRACR2A, CREBBP, CRY2, CSF3R, CSNK1G1, CSNK2B, CTSC, CTSG, CXCR4, CYB561D1, CYFIP1, CYREN, DAAM1, DAZAP2, DDX17, DDX54, DGKZ, DHRS7B, DHRS9, DHTKD1, DHX34, DHX9, DIP2A, DIS3L2, DMXL2, DNAH7, DNAJA3, DNAJC14, DNAJC3, DNAJC5, DOCK8, DRC4, DTX3L, EAF2, ECD, EEF1A1, EEF1G, EEF2, EGLN2, EHD1, EIF2AK2, EIF3F, EIF4A1, EIF4EBP2, EIF4G2, EIF4G3, ELAC2, ELF1, ELOA, ENO1, ENSA, ERBB2, ERC1, ERLIN1, ETV6, EXOC7, EXOSC10, F3, FADS1, FAM107B, FAM76A, FAM78A, FAM89B, FANCI, FARSB, FBL, FBXO10, FBXO21, FBXO31, FLII, FLT3, FMNL3, FOS, FTH1, FTL, FUBP1, FUT4, FYB1, FZD5, G3BP2, GABARAPL2, GANAB, GAPDH, GAS7, GDI2, GFI1, GJD4, GMFB, GNAI2, GNB1, GNG5, GNL2, GNPTG, GOLGA3, GPALPP1, GPBP1L1, GPN2, GPR132, GPR161, GRID1, GRIN2D, GUK1, H1-4, H2BC21, H3-3B, HADHB, HAGH, HCK, HERC2, HIRA, HLA-E, HMGB1, HMGXB3, HNRNPA3, HNRNPF, HNRNPU, HNRNPUL2, HOOK3, HP1BP3, HSD17B12, HSP90AA1, HSP90AB1, HSPA4, HSPA8, HSPD1, HSPE1, HSPH1, HYOU1, ICMT, IDH1, IDH2, IER2, IFI16, IFI44L, IFIT2, IFT81, IGF2BP2, IL17RA, IL6R, IMMP2L, INCENP, INPP5B, INPP5D, INPP5K, INSR, IRAK3, IRF7, IRGQ, IRS2, ITM2B, ITPRIPL2, IVD, IWS1, JAK1, JUN, KANSL2, KATNAL1, KCNK7, KDM2A, KDM4A, KDM5B, KDM6B, KIAA0930, KIF11, KIF15, KIF23, KIF9, KLC1, KNL1, KPNA1, KPNB1, KPTN, L2HGDH, LCP1, LENG8, LGALS12, LMF2, LMO2, LPCAT2, LRCH1, LRRC41, LRRC47, LYST, LYZ, MACF1, MAFF, MAP1LC3B, MAPRE1, MARCHF2, MARF1, MARK2, MAX, MCM10, MCMBP, MDM2, MDN1, MED13L, MEF2A, MEF2D, MFGE8, MFN2, MFSD1, MIA2, MIDEAS, MIS18BP1, MLC1, MLEC, MLLT6, MPHOSPH8, MPO, MPRIP, MRO, MS4A3, MS4A6A, MS4A7, MSI2, MSL1, MSS51, MTA2, MTCL2, MTO1, MTOR, MYCBP2, MYH9, MYL6, MYO18A, MYO9B, NAA50, NADSYN1, NBEAL2, NBPF1, NCK2, NCKAP1L, NCOA4, NCOR1, NDN, NDST2, NDUFA9, NDUFS5, NEK5, NEK9, NEMF, NET1, NHERF1, NIBAN1, NID1, NLRP3, NNT, NOB1, NOL9, NOLC1, NOS1AP, NPEPL1, NPTX1, NR1H3, NSFL1C, NUCLEOLIN, NUDT21, NUDT5, NUDT7, NUMA1, NUMB, NUP210, NUP93, NXF1, NXPE3, OAZ1, OCLN, OSBPL5, OTUB1, OTUD7A, P2RY8, P4HB, PABPC4, PABPN1, PACC1, PAGR1, PANK2, PBXIP1, PDIA3, PDZD8, PER3, PEX26, PFKFB3, PGD, PHF1, PHF21A, PHIP, PHKG1, PHLPP1, PI4KA, PIK3CD, PIP5KL1, PKD1, PKN2, PLCG2, PLXNB2, POLDIP2, POLE, POLR2A, POLR3F, PPFIA1, PPP1R10, PPP1R12A, PPP1R12B, PPP1R15A, PPP1R3D, PPP2R2D, PPP3CB, PPP4R3B, PPP6R1, PRAM1, PRKCB, PRKCD, PRKD3, PROSER1, PRPF3, PRPF38B, PRPF8, PRR13, PRRC2A, PRTN3, PRUNE1, PSAP, PSMB4, PTBP1, PTGES3, PTGR2, PTMA, PTPN1, PTPRE, PTPRJ, PUM2, PYGL, QRICH1, R3HDM2, RAB34, RAB3D, RABGGTA, RACK1, RALGAPA1, RANBP10, RASA3, RASGRP2, RASSF4, RBBP4, RBM14, RBM15, RBM15B, RBM23, RBMXL1, RCSD1, REEP3, RET, RFC3, RFWD3, RIC8A, RIMKLA, RIOK2, RMND1, RNASE6, RNF103-CHMP3, RNF141, RNF169, RNF214, RNPC3, RPP14, RPRD2, RPTOR, RPUSD3, RRM2, RSRC1, RTN3, RUNDC1, RUNX3, S100A4, S100A8, S100A9, S100PBP, SAMD4B, SAMD8, SAMD9L, SAMHD1, SAR1A, SARM1, SCAPER, SCYL2, SDHD, SEC31B, SERPINA1, SERPINB1, SFPQ, SFSWAP, SFXN2, SGCB, SH3BGRL3, SIDT2, SIK2, SIK3, SIRT1, SLC22A15, SLC25A19, SLC25A3, SLC25A44, SLC26A2, SLC2A4RG, SLC35E3, SLC39A9, SLC5A3, SLC7A5, SLK, SLTM, SMAD4, SMARCC2, SMC3, SMG5, SMNDC1, SNRNP200, SNW1, SOS2, SOX5, SPAST, SPINT2, SPN, SPNS1, SRGN, SRP9, SRPRA, SRRM2, SRSF1, SRSF9, SSB, SSBP4, SSR2, SSR3, ST3GAL3, STAT6, STIP1, STK17B, STK4, STRAP, STT3B, SUFU, SUGP2, SUGT1, SUN2, SURF4, SURF6, SUZ12, SV2A, SYK, SYNCRIP, SYVN1, TAF1A, TAF3, TALDO1, TAOK3, TBC1D14, TBC1D2B, TFIP11, THBS1, THRAP3, TIGD1, TIPE2, TMBIM4, TMED10, TMEM107, TMEM123, TMEM201, TMEM222, TMEM230, TMEM232, TMOD3, TMPO, TMSB10, TMT1A, TMTC4, TNNI1, TNPO2, TOLLIP, TOMM40L, TOP2B, TOR1A, TOR1AIP2, TOX4, TPGS2, TPM3, TPP1, TPP2, TPR, TRIM13, TRIM56, TRIM8, TRRAP, TTC17, TTLL1, TUBB, UBB, UBE2C, UBE2G1, UBE4A, UBP1, UBR1, UBR4, UGP2, UNC93B1, UROS, USP15, USP22, USP47, USP8, UTP25, VAMP5, VANGL1, VEZF1, VIM, VMA22, VPS13B, VPS26A, VPS36, VSIR, WAC, WBP11, WDFY3, WDFY4, WDR26, WDR81, XPO1, XPOT, YARS2, YIPF1, YLPM1, YWHAE, YY1AP1, ZBED6, ZBTB1, ZBTB10, ZBTB38, ZBTB40, ZBTB7B, ZC3H15, ZDHHC18, ZEB2, ZFC3H1, ZFP36, ZFP36L2, ZNF106, ZNF326, ZNF438, ZNF586, ZNF592, ZNF621, ZNF629, ZNF644, ZNF660, ZNF664, ZNF692, ZNF750, ZNF808, ZNF839, ZSCAN2, ZSWIM6, ZXDC, ZYG11B

Column: pone.0096570.s001.xlsx-Ark1-KnownGene2
Genes (698): ABCA2, ABCB8, ABCC4, ABCC5, ABHD17A, ACADVL, ACAP2, ACIN1, ACOT13, ACTB, ACTG1, ACTR1A, ADAMTS2, ADGRA2, ADH5, ADRB2, ADSS2, AFF1, AFF3, AFTPH, AGO2, AGTPBP1, AKAP17A, AKR7A3, ALPK1, ANAPC2, ANKRD13D, ANKRD17, AOX1, AP1S1, AP5M1, APBA2, APPL1, ARF3, ARHGAP27, ARHGAP4, ARHGDIA, ARHGEF6, ARHGEF7, ARID2, ARL13B, ARL5B, ARMH3, ARPC1B, ARPC2, ASB1, ASNS, ATAD2B, ATF2, ATIC, ATP13A3, ATP2C1, ATP6AP1, ATP6V0E1, ATXN7, AUP1, B2M, B3GNT2, B4GALT1, BACH1, BAG1, BAHCC1, BCKDHB, BCLAF1, BCOR, BEND2, BICRAL, BLTP1, BLTP2, BMP2, BRCC3, BRD1, BTF3, BUD31, C19orf33, C1GALT1, C1orf226, C22orf39, C5AR1, CA13, CABIN1, CACNA1E, CALCOCO2, CALR, CAPN15, CARD6, CCDC14, CCDC69, CCDC97, CCNA2, CCNG1, CD164, CD74, CD93, CDC42SE2, CDK10, CDK6, CEBPD, CEP164, CES2, CFD, CFL1, CHCHD2, CHD2, CHD9, CHST7, CIITA, CITED2, CLASP2, CNOT6, CNR1, CNTRL, COA1, COLGALT1, COMMD6, COPG1, COQ6, CPEB2, CPNE3, CPPED1, CRCP, CRLS1, CRNKL1, CSNK1E, CTBP1, CTBS, CTDSP2, CTNNB1, CTSG, CUL4B, CXCR4, CYBB, DAGLB, DCAF15, DCAF16, DCP2, DDX46, DDX6, DGKD, DHRS1, DHX15, DHX34, DHX8, DIDO1, DIS3L, DKC1, DNAAF4, DNAJB12, DNAJC13, DNM1, DOCK2, DOCK5, DOCK8, DPM2, DPY19L4, DTX2, DTX4, DUSP3, DUSP6, DYNC1H1, EDEM1, EDF1, EEF1A1, EEF1G, EEF2, EGR1, EHBP1L1, EIF2AK2, EIF4G3, EIF4H, EMILIN1, EPG5, ERBB2, ERP44, ESYT2, F13A1, FAM120A, FAM199X, FAM50A, FAM78A, FBXL20, FBXL5, FBXO11, FBXO30, FBXW5, FCGRT, FHDC1, FHIT, FHOD1, FLI1, FLII, FLNA, FLT3, FNBP4, FOXK1, FOXP1, FRMD3, FRYL, FYTTD1, GAB1, GAK, GCC1, GDPD1, GEMIN5, GID8, GIGYF1, GLE1, GLYR1, GMFG, GMIP, GOSR1, GPANK1, GPAT4, GPR108, GPS1, GPSM3, GRAMD4, GRIA3, GRIPAP1, GRK3, GRN, GSN, GSPT1, GSTK1, GTF2A1, GTF2B, GTPBP10, H1-4, H2AC8, H2AZ1, H2AZ2, H3C3, H4C1, H4C2, H4C5, HACD3, HACL1, HAGH, HARS1, HAUS3, HELZ2, HEXB, HGS, HIC2, HIPK3, HLA-DPA1, HLF, HLTF, HNMT, HNRNPA2B1, HNRNPC, HNRNPD, HNRNPF, HNRNPH1, HNRNPK, HNRNPM, HNRNPUL1, HOXA10, HSD17B11, HSP90AA1, HSP90AB1, HSPBP1, IARS1, IER3, IFIT3, IFT52, IFT54, IKBKB, IL17RA, IL4R, IMPDH2, INF2, ING3, INPP5D, IRAK1, ITGA4, ITGA5, ITPR1, JARID2, KAT6A, KBTBD2, KCNRG, KIF5B, KLHDC4, KMT2E, KPTN, KRIT1, LAMP5, LAMTOR4, LAPTM4A, LARP7, LARS1, LMBR1L, LNPEP, LOXHD1, LPP, LRRFIP1, LRWD1, LTF, LTV1, LUC7L2, LYN, LYPD3, M6PR, MACF1, MADD, MAGED1, MAGEH1, MAN1A2, MAN2A1, MAP1B, MAP3K11, MAP3K3, MAPDA, MAPK14, MAT2A, MAVS, MBD4, MBNL1, MCM2, MCM7, MCM9, MDN1, ME2, MED22, MIEF1, MIS12, MKKS, MLLT1, MLXIP, MMP15, MOB4, MORF4L2, MPO, MPV17, MRE11, MRM2, MRRF, MS4A14, MS4A3, MSANTD4, MSH3, MSH6, MSL1, MSN, MTG2, MVP, MX1, MYB, MYH9, MYO18A, MYO1F, NAIP, NAMPT, NAP1L1, NBEAL2, NBN, NBPF10, NCBP1, NCKAP1L, NCOA4, NCOA6, NCOR1, NDUFAF3, NDUFB8, NEK4, NEK6, NEMF, NFATC3, NFRKB, NHP2, NIPSNAP2, NKD2, NKG7, NKX6-1, NME3, NOP53, NOP58, NPRL2, NSD1, NUMB, NUP188, OAS1, OPA1, ORAI2, ORC4, OS9, OTULINL, OXR1, PABPC1, PAG1, PAK2, PAN2, PAN3, PANK3, PAPOLA, PAQR8, PARP14, PARVB, PCBP2, PCLAF, PCM1, PCNA, PDCD6, PDE1B, PDE8A, PDIA6, PDXK, PELI2, PFDN1, PFN1, PHF12, PHF14, PHF3, PHLPP1, PHTF2, PIGN, PIWIL4, PLA2G7, PLAC8, PLCG2, PLCXD1, PLEK, PLEKHA2, PLEKHB2, PLXNB2, PLXND1, PNKD, PNPLA8, POLDIP2, POLE3, POLK, POT1, PPP1R12A, PPP1R21, PPP2R3C, PPP2R5C, PPP4R2, PRIMPOL, PRKCB, PRKCD, PRKDC, PRPF8, PRRC2A, PRRC2C, PRTN3, PSMD14, PTBP1, PTBP3, PTK2B, PTMA, PTPN12, PWP2, QPRT, RABL3, RACK1, RAD21, RALA, RANBP6, RBL1, RBM10, RBM33, RBM4, RBM42, RBM6, RBMX, RC3H2, RDX, RECQL5, RGS17, RHBDD1, RHOA, RICTOR, RILPL2, RMI1, RMP64, RNF213, RNF40, RNF44, ROCK1, ROCK2, RPP25, RREB1, RRP12, RTN4, RUNX1, RUNX2, RWDD2B, SACM1L, SAMD9L, SAMHD1, SAMTOR, SARAF, SASH3, SATB1, SATB2, SAV1, SCAF11, SCAI, SCAMP4, SCFD2, SCLY, SCNM1, SCOC, SEC14L1, SEC61A2, SET, SETD1B, SETD5, SETDB2, SH3BGRL, SH3BP2, SHARPIN, SHISA9, SIRPB2, SKAP2, SLC1A4, SLC25A6, SLC2A9, SLC30A4, SLC36A2, SLC44A2, SLC5A3, SLC75A1, SLX4, SMAD2, SMARCE1, SMC5, SMCR8, SMPD4, SND1, SNED1, SNRK, SNRPA1, SNX13, SNX19, SNX3, SNX30, SON, SOX4, SPAST, SPATA9, SPCS3, SPG7, SPIDR, SPIN1, SPN, SQOR, SRF, SRGAP2, SRPK2, ST3GAL3, STARD3, STAT2, STK10, STK17B, STK3, STK35, STOM, STOML2, STX11, SUMF2, SUPT7L, SYNCRIP, TACC3, TAGLN, TALDO1, TANC2, TASL, TASOR, TBC1D1, TBCK, TBPL1, TCF15, TCF20, TCF3, TCP1, TEC, TEX12, TGOLN2, THADA, THAP5, THAP7, THRA, TKT, TLE1, TM9SF4, TMC8, TMED10, TMEM14B, TMEM42, TMSB10, TNFSF13, TNKS, TNPO1, TNRC18, TNS1, TOMM5, TPI1, TPT1, TRAK2, TRANK1, TRIM14, TRIM27, TRIM28, TRIM41, TRIM61, TRIP12, TRIP6, TRPC4AP, TRUB2, TSC1, TSC22D4, TSNARE1, TTC28, TTC32, TTC39C, TTL, TTLL3, TUBA8, TUBB, TXNDC15, TXNL1, TYMP, U2AF1, UBAP2, UBB, UBE2D4, UBE2G1, UBE2M, UBE2V2, UBE3C, UBR5, UGCG, UNC79, UNG, UPF3A, UQCRQ, URGCP, URM1, USP30, USP34, USP36, USP9Y, UTP4, VASP, VCAN, VDAC2, VIM, VPS13B, VPS13C, WAPL, WASHC5, WBP1L, WDFY3, WDR1, WDR43, WDR70, WDR91, XPO1, XPO6, YIPF3, YTHDC1, YWHAB, YWHAE, ZBED1, ZBTB33, ZC3H7B, ZCCHC7, ZDHHC2, ZFP64, ZFP82, ZFX, ZGRF1, ZKSCAN1, ZNF182, ZNF195, ZNF217, ZNF276, ZNF302, ZNF318, ZNF331, ZNF384, ZNF410, ZNF417, ZNF449, ZNF516, ZNF583, ZNF619, ZNF689, ZNF709, ZNF736, ZNF749, ZNF776, ZNF784, ZNF84, ZNRF2, ZYX
